Gene lists read by software from the paper's tables and supplementary files (Rummagene). Names were converted to human gene symbols, whatever the organism studied; row order is not kept.

Genes (7): XRCC5, APEX1, SNRNP200, FKBP3, APBB1, PRKDC, EEF1D
Column: gkp1192.nxml--Symbol
Caption: transformed cells: Ku86, DNA-PKcs, Fe65, REF-1, U5 snRNP-specific 200 kD protein, FKBP-25 and EEF1D (**Table 2**)  Proteins identified by mass spectrometric analysis of the transformation-specific DNA replication complexes obtained by means of the supershift EMSAXRCC5APBB1PRKDCAPEX1ASCC3L1FKBP3EEF1D

Paper: PMC2853114
